Paper: PMC2787268
Gene lists read by software from the paper's tables and supplementary files (Rummagene). Names were converted to human gene symbols, whatever the organism studied; row order is not kept.

Column: ar2800.nxml--Gene
Caption: used to normalize samples by adjusting the sample cDNA concentration. Marker gene expression (Table **1**)  Primer oligonucleotide sequences used for real-time PCRCOL1A1COL10A1COL2A1COMPCRTL1GAPDHMMP1MMP13SOX9TIMP4
Genes (10): COMP, MMP1, TIMP4, COL10A1, GAPDH, MMP13, COL2A1, HAPLN1, SOX9, COL1A1

Column: ar2800-S2.xls-Blatt1-Unnamed_2
Caption: that were differentially regulated comparing ND chondrocytes cultured in monolayer and scaffold culture, while **2**  Additional file 2Excel containing a table of microarray expression data of genes relevant for differentiation. Listed are genes that were differentially expressed in cultured chondrocytes obtained from osteoarthritic (OA) and normal donors (ND) resulting from following comparisons: scaffold and monolayer cultures from ND chondrocytes; scaffold and monolayer cultures from OA chondrocytes; chondrocytes from OA and ND cultured in monolayer; and scaffolds cultures. Genes were functionally filtered by annotations of the Gene Ontology Database (search terms 'skeletal development' and 'extracellular matrix formation'). Expression differences are given as fold change (FC). Either monolayer or ND was set as baseline  Click here for file
Genes (179): OSR2, LTBP3, ZBTB16, TBX15, ADAMTS1, COL5A2, TNFRSF11B, RNASE4, HAPLN1, BGN, PMF1, EIF2AK3, MMP14, IGF1, DMD, NID2, PCGF2, BMPR2, HOXA11, CDK6, COL8A2, GNAS, MMP1, ADAMTS3, BMI1, EXT1, MMP3, TGFBI, PAPSS1, AEBP1, COL9A3, THBS3, COL1A2, TGFB1, SMAD3, NAB1, WNT5B, DST, ADAMTS6, SOX9, DLX6, COL11A1, RYK, PRKCA, BMP1, TRPS1, LTBP2, SIX1, LTBP1, MFAP4, TGFBR1, THRB, HSPG2, PCSK5, NTN1, PAPSS2, SATB2, ANOS1, COL6A1, OMD, LGALS3, SMAD1, LAMB1, FMOD, PRELP, HMCN1, ADAMTSL3, MAF, FGFR1, COL10A1, COL6A3, SIX2, PTGER4, NF1, ELN, SCUBE3, CHI3L1, CLEC3B, UFD1, CBFB, PBX1, MGP, COL12A1, LOX, MEF2C, EFEMP1, EGFR, CALR, FGF9, COL1A1, SPOCK1, COL11A2, VDR, ANKH, NTN4, GFPT1, COL2A1, MMP7, COL8A1, FTL, MSX2, RUNX2, TOB1, WWTR1, GPC4, LAMA2, MFAP3, PRRX1, ANG, HOXC10, COL7A1, ASPN, SOX6, DLX5, ADAMTS5, CCN2, COL9A2, SEC23A, PLA2G4A, HOXC6, NPR3, MATN2, ADAMTS2, COL3A1, PKD1, ADAMTS12, BMP2, DCN, TFPI2, COL14A1, COL5A3, SMOC2, HOXA5, PRKRA, POSTN, MATN3, COL4A2, FGFR2, IGFBP4, LAMB2, CCN6, FBLN5, EFEMP2, HOXA9, SIX4, COL5A1, BMP2K, MMP2, CHRDL1, CRTAP, LAMA4, ACAN, FBLN1, TIMP4, ECM2, CSF1, TGFBR2, SORT1, CTNNB1, CD248, TNC, COL16A1, CILP2, TIMP3, OGN, COL4A1, CTHRC1, HEXA, COMP, LTBP4, PTGER2, ADAMTSL1, MFAP2, DPT, HOXA13, FN1, DLG1, VEGFA, FBN1
